Paper: PMC7137799
Source: Rummagene, which extracts columns of genes from supplementary tables. Genes are given as human symbols even where the study used another organism, and not in the table's order.

Column: FEB4-10-627-s002.xlsx-the_list_of_target_genes-PIR
Caption: terms with P < 0.05 and false discovery rate < 0.05 were displayed (Data **S2**)  Data S2. The list of 514 potential target genes of miR‐542‐5p  Click here for additional data file
Genes (511): DARS2 EIF1AX RPS6KA1 CEP85 DGKD CD24 KHDRBS1 TATDN1 TMED3 NPTN TMEM237 KLHDC10 VWA8 TYMS PRPF38A EYA4 DDOST PTK7 UCK2 SMAD6 PPP1R14B LYPLA1 BOP1 GPT2 PTCD3 EPB41L4B TUBB6 MRPS17 ITGA1 TRAM2 LAMB1 TUBB2B FADS1 PFAS NCOR2 IGF2BP3 LRRC49 KPNA2 EVI5L ZNF519 MRPS30 DFFA CDK19 CYRIB BCAR3 PSAT1 DPH5 TOP2A KPNB1 MTRR DRAP1 MLF2 RFC3 RHOC DPYSL4 P3H1 BCAT1 CCNB2 SNX5 TM9SF2 DUSP16 PNPLA3 SLC30A5 TBC1D31 RCN2 SCARB1 TNFRSF10B ZIC2 SLC25A10 STRAP DAP TMTC1 BCOR NOP56 NAT14 ARL6IP6 DHCR24 RABGGTB PITPNM1 COCH SPC25 ZSWIM5 BEX1 LARP6 NUP210 SAP30L P3H4 DSCC1 CD70 SFXN1 ALDH7A1 IGF1R ADGRA2 CAPRIN1 XPO5 SQLE BDNF TFAP2A TOMM34 YIPF4 SPEG NUP155 IFIH1 ACTG1 MRPS21 XRCC6 GPX8 IARS1 UGDH ABHD17C STIP1 ITGB5 FANCL TRMT11 RPL6 JPH3 WARS2 BCAS4 HOXB9 CEP68 CSNK1E TAGLN2 EIF3A ZNF12 PRR11 PAICS CDCA7 CENPN TNFRSF19 CCNB1IP1 CDCA8 COPS7B AKAP8L CDT1 SLC38A2 SLC25A23 CDCA5 TSFM PRKCSH CCNG1 ILF2 UBE2V2 GJA1 PTTG1 GANAB MTERF2 MIF4GD TSEN15 TLCD4 CLEC2D NIPBL TET3 TUFT1 LRRC15 RASSF5 YAP1 GLO1 ZNF280B KCTD5 DLX1 SHROOM3 KIF2C RNPEP CNN3 FGD1 RSL24D1 P4HA1 PATZ1 SEC13 PDP1 RANBP1 POLR2H PODXL2 MYO10 ANAPC16 KDM1A HSD17B11 OSGIN2 UBE2E3 MELK PSMA6 AIMP2 NIPSNAP1 SLC2A6 GMPS SLC46A1 PIGK NTAQ1 GLRB ABLIM1 ILF3 EBNA1BP2 TXNRD1 USP44 NOP2 COMMD10 PSMA5 SNRPB ATP8B2 HSPE1 PRAME S100A4 CSNK1D PBK TK1 RMI2 PSMD14 ASPHD1 EML6 ELOVL5 HERC5 TMEM14A RRP36 CBX2 RHPN2 CTPS1 NR1D2 TUBA1A HGS DKK3 MARCKSL1 MTDH AURKB MIX23 YIF1A IRS1 MRPS11 E2F2 HM13 HEATR1 NME2 HSD17B6 DNMT1 PELI2 RDH10 WDR12 TRIB3 TIMELESS SREBF2 KLHL15 LAPTM4B KRT80 GALNT14 EBP PERP LGMN PEX13 PRRC1 PRDM2 TAF4 PPT1 NETO2 PARP12 GART PCOLCE2 UHRF1 TIMCC PYCR1 AHCY PTGFRN C2orf68 PPIAL4A GFPT1 SUN1 RAD51AP1 FHL2 TCP1 SLC7A5 FRMD4B SYTL2 SIX4 ALDOA SKP2 TMPO SLC35B2 CCNA2 TUBA1C LHX2 F12 DDAH1 FSCN1 GOLT1B PARD6B ULBP1 NT5DC2 NIBAN1 SAMD9L CAMTA1 PRKCA ATF4 ADORA2B DTYMK BCL2L12 NARS1 ST3GAL1 CALU UNKL STIL PFDN6 CHAF1B RAE1 GINS2 RUVBL1 PSMC1 EPHA2 TPX2 RPLP0 RPS29 SLC35F2 SHMT2 SLC7A11 DCAF4 POLR1C TMEM54 AMY1C PPID MTHFD2 PDGFRA GKAP1 ZZZ3 MRPS23 PSMG3 PTK2 MED10 ZFP64 MANEAL EIF2AK1 LSS SIPA1L2 TMED9 TUBB3 SPDL1 MEIS2 DPYSL3 ENY2 TNFRSF12A CD151 CMC2 BUB1B MAPDA DCBLD2 SYNCRIP AK2 NECTIN3 PTS CEP70 CDCA3 SERF1B MRGBP SLC38A1 RPS15 ATF3 RGS20 SMAD3 TPST1 GTF2H3 NCAPD2 TUBB CDK4 PSMB2 COLEC12 NAP1L1 RPS6KA5 ULBP2 ANXA2 INHBE FNBP1L PSPH RASSF2 KIF20A STMN1 SAPCD2 NKX2-2 RPN2 ACACA YES1 ITGA4 LMNB2 PLEKHG3 ISL1 PKM HMGB3 NBPF4 BCL2L11 DEF8 LSM4 E2F7 PCDH18 FDFT1 P4HA2 LBH UTP4 MANBAL CCN1 IFRD1 SNRPA1 HSPD1 KLHL5 LDLR HACD1 CCNC HOXB8 ASNS STARD10 ADAM19 PAWR POU2F1 CSTF3 MCTS1 L2HGDH ITCH PLOD1 GSE1 EFNA5 AKR1B1 ANLN MAPK6 KLC1 PRC1 GXYLT2 MTA3 PDCD5 RPL34 TRPS1 YARS1 DDX10 DPY30 PTGES3 MCM4 SLC52A2 SCARF2 PNMA2 CDC20 HDAC5 BCL9 GMFB BUB1 MDC1 ATXN3 CCT7 MTHFD1L NDUFB9 CEP55 PTPRJ PHGDH MSH6 ADGRL1 MEX3B USP2 IQGAP3 MC1R RNF157 KDELR2 TMEM177 RCC1 TUSC3 ZHX2 LRP8 NEDD4L RDH11 RPL23 MCM7 SOX4 H2AZ1 LRIG3 RRAS2 PPAT SLC3A2 MAD2L2 CUX1 GNG12 UTP23 FKBP4 PSRC1 LONP1 PRUNE1 SDC4 RPS23 NXN AP3S1 HMGCS1 BAIAP2L1 CACYBP SACK1D DIS3L2 TIPRL PSD3 TMEM97 TXNDC17 STX1A MSMO1 HDAC2 RAD9A SH3BP4 NELFE SYNGR2 AURKA SGCE CKAP2L CRYZ AP1S1 FZD2 DBN1 AGK ABTB2 FAF1 WLS RPL26L1 TRA2B TMEM44 CCL28
